Gene lists read by software from the paper's tables and supplementary files (Rummagene). Names were converted to human gene symbols, whatever the organism studied; row order is not kept.

Genes (15): CCNA2, CDC25A, CSNK1A1, DHFR, G6PD, GART, MALT1, MCL1, NEK2, PLAT, PTPRC, REN, SCARB1, TOP2A, XDH
Column: 41065_2025_Article_421.nxml-Table_2-Betweenness

Genes (15): AURKA, CCNA2, CCNB1, CDC25A, CDC25C, CDK1, DBF4, DHFR, GART, MCL1, MELK, NEK2, PLK4, TOP2A, TTK
Column: 41065_2025_Article_421.nxml-Table_2-Closeness; 41065_2025_Article_421.nxml-Table_2-Degree; 41065_2025_Article_421.nxml-Table_2-EPC

Genes (15): AURKA, CCNA2, CCNB1, CDC25A, CDC25C, CDK1, DBF4, GDA, MCL1, MELK, NEK2, PLK4, PNP, TOP2A, TTK
Column: 41065_2025_Article_421.nxml-Table_2-MCC

Genes (15): AURKA, CCNA2, CCNB1, CDC25A, CDC25C, CDK1, DBF4, DHFR, GDA, MCL1, MELK, NEK2, PLK4, TOP2A, TTK
Column: 41065_2025_Article_421.nxml-Table_2-DMNC

Genes (15): AURKA, CCNA2, CCNB1, CDC25A, CDC25C, CDK1, DHFR, G6PD, GART, MCL1, NEK2, PLK4, PTPRC, TOP2A, TTK
Column: 41065_2025_Article_421.nxml-Table_2-Radiality

Genes (15): CCNA2, CCNB1, CDC25A, CDK1, DHFR, G6PD, GART, MCL1, NEK2, PLAT, PTPRC, REN, SCARB1, TOP2A, XDH
Column: 41065_2025_Article_421.nxml-Table_2-Stress

Genes (15): AURKA, CCNA2, CCNB1, CDC25A, CDC25C, CDK1, DBF4, GART, MELK, NEK2, PLK4, PNP, TOP2A, TTK, TYMP
Column: 41065_2025_Article_421.nxml-Table_2-MNC

Paper: PMC11974070
